Paper: PMC9085975
Source: Rummagene, which extracts columns of genes from supplementary tables. Genes are given as human symbols even where the study used another organism, and not in the table's order.

Column: ALZ-18-1260.nxml--Gene_Expression_N_17_849
Caption: of ADNI participants at the baseline visit to identify potential genes associated with the **1**  Pearson correlation analysis of the top three modules (including acylcarnitines and amino acids) and the blood gene expression data in Alzheimer's Disease Neuroimaging InitiativeCPT1A (Carnitine Palmitoyltransferase 1A)SLC25A20 (Carnitine/Acylcarnitine Translocase)ABCA1 (ATP Binding Cassette Subfamily A Member 1)MRPL47ABCA1ABCG1PDK4UCHL3CCT2
Genes (6): MRPL47, ABCG1, UCHL3, ABCA1, PDK4, CCT2

Column: ALZ-18-1260-s001.xlsx-Table_S9-Table_S9_The_genes_significantly_correlated_positively_or_negatively_with_CPT1A
Caption: (EMCI), 494 individuals with late MCI (LMCI), and 298 individuals diagnosed with AD. Table **S1**  Supporting Information  Click here for additional data file
Genes (1372): MAT2B, UNC119B, CDH9, EPHA5, PEX11A, ZNF365, RXFP1, BCAM, FLNA, ST6GALNAC5, GLIS2, STMN1, NECAP1, ZBTB20, ITPR1, SALL3, ATP2B1, PDP1, VSNL1, PFN2, RASGRF2, HSPA12B, NBPF10, SAMHD1, CARHSP1, NEFL, NPTN, ROBO2, RBPMS, TLN1, SLC46A1, TINAGL1, HFE, GPR137B, CHL1, SCAMP1, FAM220A, ITGA6, SORBS1, STYK1, CLEC14A, CYRIA, C3orf70, SERTM1, MICU3, GRIP1, MAP2K4, BEX1, NFIA, TUSC3, ABHD15, PEAR1, CD200, EIF4E3, BCL2, CSPG4, C10orf105, RBFOX2, TCERG1, ARHGEF6, HYCC2, CAT, LCMT1, EGFR, VCAN, EML3, GPRASP2, MKNK2, LRRTM3, PPFIA2, TPP1, DENND2B, CABLES1, ATP1A3, PCDH11X, C1orf115, PC, UBR3, RGS4, MED12, ITGA5, TRIM36, BCL6B, WIPI1, TTYH1, DLG3, RAB27B, PLEKHO2, HYLS1, LSM14A, SLCO2B1, ELAVL2, ATP6V1G2, CD58, NETO1, AASDHPPT, CSF1, KCTD15, PRDX6, CLDN5, KRT222, TOR1AIP1, LRRC8B, C5orf22, GSDMD, CAMKV, CDH12, USP3, GABRB2, TRAPPC6B, GRIK2, ZNF532, VAV2, GPR137C, CERS1, FHL5, TMT1A, EHMT1, NFE2L2, GPT2, RCAN2, FAM120C, VEGFB, ZNF385B, CGNL1, SNAP25, PARD3B, LSM11, CEP170, PSD2, PLEKHB1, CCDC85A, NINL, HYAL2, GPRC5C, SHISA6, PAK4, CDC42EP4, ALDH6A1, BMERB1, PPP3CA, RYR3, SPTSSB, TSPYL1, EXTL2, SLC25A36, DIPK2B, SLC41A1, SDR16C5, EBF1, IL6R, CNKSR2, KCTD16, RGS7, RGMB, MAP2, VAMP5, GABRG2, PKN3, NAP1L3, EVC, LRRTM4, GNB5, TBL1X, GRIN3A, MCF2, NDRG2, CALCOCO2, IBA57, PCDHGB2, UCHL5, MPZL1, FEM1B, SLC25A12, ADAM23, PIAS2, CNTFR, CMTM3, PLCB1, TNIK, PBXIP1, NDFIP1, KMT2C, DPY19L3, KLHL42, FOXC1, HS6ST2, PPP1R1B, RNF175, MXD4, SATB1, GPRASP1, NEGR1, PLXNB2, POFUT3, PALLD, SCAI, ENC1, RUNDC3B, LRIG1, RYR2, CREG2, ATP10A, ATP8A1, DHTKD1, ARAF, MAOA, PGM2L1, CDK14, SLC52A3, UACA, FSTL5, SLC2A10, PRKCH, TOR4A, HSF2, HDAC1, RAPGEF3, GRIN2A, HSPG2, VIM, ANO3, GPR37L1, SULT4A1, PLTP, TBX2, UBLCP1, ARHGAP31, IRF2, BCAR3, WWTR1, ZCCHC12, SLITRK4, PLXNC1, PCDHGA3, CACNA2D1, NR1H3, TMEM130, ANKFY1, AXL, MAPRE2, ACSS1, PPIA, SH3PXD2B, CDH8, CAPN2, TRIB1, KATNIP, INHBB, MYT1, ARMC1, LONRF2, CDC40, ACKR3, AKNA, GIMAP7, ATP9A, ZFP36L2, PCDHGA10, RAB6A, GLMN, SVIP, THEMIS, ACVR2A, REST, ELAVL4, OPHN1, BEX2, TM2D3, ANKRD34C, C2orf69, ATOH8, AKAP6, CKMT1A, EPHA4, LNX1, STAMBPL1, RIN2, ACAA2, CDK5, STAM, IL20RA, TENM2, ERG, PRKACB, SH3BGRL2, PGPEP1, DFFA, NOTCH4, HIF3A, ASXL2, YWHAB, SLC19A1, FYCO1, CIB1, DMXL2, MSX1, C11orf87, FGL1, ZYG11B, ADCYAP1R1, ZNF462, PRKAR2B, CAMSAP2, PTPRZ1, TGFB2, UBE2T, SLC35F1, CAP2, PREX2, HENMT1, RGL2, ACADVL, ABCA5, EGLN3, SYTL4, NID1, BCAN, GLS, PLK2, MYLK, ZHX2, TXNIP, RAB3C, VMAC, ITPKB, MAPK9, DGKE, IRAK3, SMIM43, SV2B, MYORG, TSPYL5, MYCBP2, ENG, PARP2, NEXMIF, TMEM170A, LRP4, WDR47, OLFM3, TAGLN3, PARD3, KCTD11, RIPK1, GPR158, TTLL4, KAT6A, KIF7, ATP6V0A1, SNCA, TM6SF1, OCRL, MTMR3, KCNIP4, TMT1B, SLC25A18, NPAS3, DNAJB14, SCARF1, ZNF703, ARHGAP20, DAP, TCN2, GPR17, CCDC8, ATP1A2, SCN8A, KAT2B, PAQR8, SH3GL2, PRKX, CPNE4, DTNA, FGR, NECAP2, GARRE1, HEPH, SSX2IP, NKRF, ZC3HAV1, FGF14, VWC2L, KIF3A, RGS7BP, PRELP, FRY, MLC1, KREMEN1, ZHX3, FBLN1, PODN, NOTCH1, PITPNC1, SHE, AKAP5, PLEKHB2, RNMT, PLCD1, PTH2R, MMP28, MAP1B, NEK6, PITPNB, FAM3C, TGIF2, CTBP2, CLU, PJA2, GAS7, TGFBR2, ROBO4, CDK17, KCNJ3, VASP, ENTPD3, ORAI3, SARDH, TJP1, CYRIB, MAD2L1, PHF21B, CHSY1, ARHGEF9, NKD1, EIF4EBP2, CDCA7L, DOCK7, FAH, FKBP10, GLS2, TCF7L1, AGFG2, NDUFAF5, LDLRAD3, PREPL, UBE2E2, DNAJC6, SMOC1, MCHR2, CPT2, FOXP2, INPPL1, NPL, CNTN4, PCDH7, BBS7, RXRG, FGD4, SRSF12, VSTM5, MCL1, CRTAP, MYBPC1, PPP3CB, SLC35A4, CAMK2D, NMNAT1, TSC22D4, CSMD3, SOSTDC1, CYP4X1, SMOX, MAP7D2, CREB3L2, SEC61A2, YWHAH, C1QL3, KCNAB1, LGALS8, BCAT2, PRICKLE1, WWC1, SEH1L, FRRS1L, HEPACAM, ZNF516, GIMAP6, PSD3, HTR5A, PLCB3, CLVS1, UNC80, PCDHGC3, ITGA10, LMO4, TIE1, SELENBP1, GRIA2, PPME1, TTC23, PHF2, FLT4, DGLUCY, TRIM4, LPP, GPRC5B, SLC8A1, LRRC32, MAML2, INAVA, ITGB5, THBS4, WWC3, METRN, DYNC1I1, LIFR, FZD3, CFLAR, GCDH, AGTRAP, DRD1, PPP3R1, KIAA1549L, COPZ2, HPRT1, ECE1, STK10, SFXN5, HOOK1, TMX4, ABHD4, CHDH, C2orf68, NECAB1, DLG2, RRAS, GPR61, ARPP21, SYT1, DIRAS2, TRHDE, CDKL5, UBE2V2, SLC26A4, STON2, KCNH1, FCGRT, TMEFF2, POFUT1, KRAS, ATP1B2, SLC4A10, B4GALT6, MYCT1, GABRB3, NR2E1, TST, ACSL5, LRRC8A, ZFHX3, PDGFRB, NXPH2, WASL, MYO10, FGF12, ATP6V1A, CASKIN2, SLC15A3, RAB39B, FMNL3, CTDSP1, MOV10, ALDH1L1, SLC44A2, CHST11, TPD52, RREB1, ASAH2B, NOTCH3, QTMAN, OXCT1, UCHL1, GLRA3, DOCK3, SCN1A, ACACB, ENO2, NELL1, MB21D2, RNF128, INPP4A, ITPR3, NAPB, PLXNB1, BEX5, RAB6B, CYP2J2, C16orf89, PTCH1, ARAP1, TLR4, PEG3, USP14, TGM2, MMD2, RAPGEF2, ROCK1, EMID1, APOL3, MYT1L, SERPINB6, CD151, SCN2A, CNR1, AHNAK, SERPINI1, NRXN3, HEG1, KIF5B, SCRIB, CMAS, STOX2, PRKAA2, CDH18, LRRTM2, TSPAN13, POLR3A, ACSL4, ATP1A1, SWAP70, ATF2, FGD6, CEP15, ITGA7, FGF13, GATAD2A, CAMTA1, CNTN5, COMT, ZIC2, YWHAZ, DNM1L, PREP, ESAM, LIMD1, CTNS, VGLL4, DHRS3, BHMT2, RAB3IL1, LRTOMT, CHST14, RBM38, GPR12, PTPRK, NES, ALDH4A1, MGLL, RASGRP1, TMBIM6, HOGA1, SLC25A43, SOD3, OAF, CERS6, XAF1, TGFB1, PCDHGB7, LPIN3, FAXC, DLGAP1, DLG5, AGK, ARSD, MAVS, NPY5R, LIMS2, AHCYL2, RGS3, B3GALT2, CRYM, RTN3, PGAP4, GOLIM4, CLCN4, STEAP2, CCND3, GUCD1, ITGB4, BAG4, ATP13A4, NXN, SUFU, SLC6A11, STMN2, TMEM204, SKAP2, NMNAT2, CAMK4, ADAM22, PCMT1, PLIN2, SLC9A6, GABRA3, LRRC4C, GJA1, CDKL2, PRKCA, ID4, RAB31, HMGCR, DDR1, RAMP1, GGT5, G3BP2, PCDHGB6, PPP1R9A, TRUB1, SLC1A3, ARHGAP42, APCDD1, CNTNAP2, FAR2, GLRB, SCAMP2, LASP1NB, PTPN3, ELF1, FGFR1, ATP10D, ZNF395, MECOM, GLRA2, AP3M2, CSMD1, TRIP6, MEF2A, PAX6, TAF8, SH3BP4, ARHGAP32, JPH1, MT2A, TBR1, IQCK, RFTN2, TIMP3, CYB5R3, AK5, RELA, ACOX2, LGI4, PRPF38A, SLC38A12, ANPEP, GNA12, ABLIM1, RTN1, GPR75, SNAP91, NEK10, RBM24, TAPBPL, RGL3, HSPA12A, GABRA1, EPS8, RAB9B, RBFOX1, OTX1, RALYL, SFMBT2, AMOT, GPD1L, XPNPEP3, NEK9, EFNB1, ITGB8, SLC40A1, FGFR3, PLCXD3, VANGL2, DOK6, PIK3CB, MTMR7, PCDHGA2, MGAT1, SYT13, KCNV1, STARD8, PRC1, C4orf36, EPHX4, WDR82, GAD2, TPD52L1, CBLN4, SPON1, CHN1, OLFM2, SLC27A2, NOVA1, SRPK2, NWD1, YES1, CDC14A, FOXO1, BCL7C, POLH, TNS1, BEND6, SVOP, ABCA1, SYDE1, BZW2, PDE1A, NFKB2, CHRM3, S1PR1, PAK1, FAM107A, NSF, NEDD4L, DGAT2, MTMR6, PAK2, SIPA1, MCC, HERC5, UBE2K, MSN, ICAM2, GDA, ATP6V1E1, TCF7L2, SMO, SLC2A1, PRKCE, DOCK6, MARK1, SALL2, NDRG3, NTN1, MATCAP2, RHOBTB3, EHBP1L1, LSR, MDGA2, EFEMP2, MAPKAPK3, KCNN3, MSI2, NBEA, SLC3A2, MAPRE1, EZR, SRGAP1, ITGA1, SMTN, CARD8, GPR22, ALDH7A1, FYRD1, ZDHHC21, COTL1, IPCEF1, RIN3, KANK1, KBTBD6, CHM, NRN1, TP53I13, DLC1, PLIN1, PRDM16, LIN7A, DDX24, ITPRIP, NREP, ZFAND3, TTC38, MAL2, RNPEPL1, GRAMD1C, PPM1J, MBD6, ARHGEF26, MOCS1, RAB3B, PDLIM5, SERINC5, USP53, ACBD7, SLC6A15, FLRT3, MID1, ZNF25, SLC17A6, EPAS1, ELMOD1, PPP2R5E, GNG5, MYO1C, HECW2, WBP1L, MYOM1, YAP1, PPP2CA, FYN, GUCY1B1, PAFAH2, FARSB, SOX2, GNA13, CASP10, RASL11B, PCSK2, LRP10, OLA1, GLI3, CACNB2, MTSS2, TBC1D30, THRB, ADD2, ZNRF3, BMP7, CXCL16, FLT1, CALD1, ERLIN2, UBE2N, MMRN2, SLC44A5, BASP1, VWF, EEIG2, GNG2, SZRD1, PLEKHA1, REPS2, ATL1, RXRA, TMX3, DENND2A, TOB2, GPR155, KHNYN, LRP5, UNC5D, EHD2, TEAD1, NHERF1, NAPG, GPAM, JAM2, SLC12A7, CLVS2, LTBR, TESPA1, SNTA1, GDAP1, SYN2, TSPAN5, RALGAPA2, OXR1, PLEKHG1, GDF11, FGD5, TRAK1, MGST1, ABCB1, ACSF2, POLDIP3, CCNA1, SALL1, PHKA1, CDC42SE2, MEAF6, SEC14L2, UGCG, EMX2, ATF7, ZNF621, PIP4K2C, WASF2, SOX13, DCLK1, GYS1, C2orf80, TRIM37, PTH1R, PDIK1L, MAP7D3, GRIA1, LEF1, KANK2, HSPB1, TRIM23, GATA2, PARP4, NTRK2, PLOD1, IL17RC, MSRB3, ANTXR1, VSTM2A, PHACTR4, HSPB8, SASH1, PRKCB, ZC3H12B, STK33, SDC3, TSPAN4, HADHA, MRPS30, SLC2A13, MFSD6, LAMC1, CYBRD1, MCTP1, GPR143, BCAT1, CTNND1, RABGAP1L, TAFA2, EMP2, TCF3, RASAL2, HCN1, NCALD, FBXL7, ELOVL4, SOX9, MYO5A, HADHB, EYA2, RAB13, SNTB1, ATP1B1, NCEH1, LRFN5, GRIN2C, DCAF12, FRMPD4, TNFSF13, SOX21, UBE2QL1, SNX10, SLC22A5, MFSD2A, SGTB, AKAP11, ERBB2, ARHGEF10, MYH9, TBX3, NELL2, LAMP5, GRM7, SYNPR, SYNJ1, IRAG2, NOTCH2, CD47, SDC4, PTTG1IP, MZT1, HTRA1, RUFY1, WLS, MAP2K1, RFK, RFX2, GRIA3, NIPSNAP3B, C10orf88, STAT4, ATP8A2, FGF9, ITFG1, NEDD9, BAZ2B, LMO7, SS18L1, NFATC1, PDK4, NACC2, SORBS3, IRAG1, SLC16A9, LDB2, PIK3R5, FTL, WSCD1, SLC39A10, VSIG10, ZDBF2, APP, SEC61A1, SLC4A2, SLITRK3, PLIN4, CTDSP2, NRXN1, KCNC2, PTPRO, MLLT11, PLEKHA7, KIFAP3, ETS1, RSPO2, WDR7, EPB41L3, ANKRD46, SAMD12, TGFB1I1, CDC7, ZNF217, EYA1, REEP5, CADPS, PPP1R3D, SV2A, RAI14, PDE9A, GALNT10, FBXO34, ASNS, TRAF3IP2, PCYT1A, DCAF6, TRPS1, RHBDF1, ITPR2, SLC2A4RG, CLCC1, DACH2, SLC25A14, PLEC, MSI1, DAG1, DBX2, FAM111A, TRIM56, DNM3, OSBPL10, PODXL, FAM81A, LOXL3, EPHB4, ECHDC2, AVL9, SEC14L1, PNMA2, NEBL, PTPRT, MTMR9, UTRN, ABTB2, SPIN1, THSD1, NIBAN2, ZFYVE21, BCL6, TBC1D2B, PPP4R4, MOB3C, DISC1, CCSAP, XRCC3, PIEZO1, NHSL1, MAPK4, SCN3B, CDH13, PITHD1, BTBD8, BAG3, FAM217B, STAU2, STAT3, SOWAHB, KLF2, TPCN1, CYYR1, GIMAP8, LAMB2, FERMT1, TTBK2, H6PD, PARM1, TMEM169, GAD1, PTBP1, PHGDH, RIT2, TP53BP2, AMPH, TULP3, SLC7A5, LINGO2, CD81, YWHAG, DNM1, IKBKB, HEYL, TCF12, DOCK1, GOT2, SULT1C4, PRPS2, PRR5, INA, LFNG, PPARA, GPRASP3, PAPLN, ATP6V1D, TRIOBP, CNN2, BOC, EPM2AIP1, AHCYL1, PPP2R1B, PLIN5, RHOJ, NAP1L2, AGT, ZMAT4, ATP6V1B2, SLC7A14, HERPUD2, TEX261, GSN, PPM1H, LIX1L, LRP11, CACNA1E, KANK3, TDRD10, TUBA4A, SEMA4B, CARD10, SCG5, GRM1, DCX, YPEL5, DDR2, ST6GALNAC4, GRIA4, DCHS1, MDH1, TSPYL4, ZNF280B, TMEM178A, CYP20A1, C1orf216, TMEM150A, DNMBP, IL17RD, LATS2, ITPRIPL2, NOSTRIN, KCTD8, PLCG1, ACSS3, NAP1L5, MAPKAPK2, CDH5, GRAMD2B, HDAC7, MFGE8, NUAK1, CSRP1, HVCN1, HTR2A, KLF6, VSTM4, GULP1, WASF1, MFNG, MERTK, GSTM2, SYT4, TNS3, INPP5F, TNFRSF10B, ZNF768, GIMAP5, MRO, TENM1, PARP10, ARL6, CEP41, CMYA5, ARHGEF40, CACNB4, FLI1, GRTP1, EFNB3, IMPA2, KCNA4, FCHSD2, SLC25A20, ARL6IP5, KLF4, CSRNP3, TOMM20, FBXL2, CXADR, TBC1D9, BMP1, SLC38A10, EFCAB14, KCNS2, NDFIP2, OCLN, ZFP36L1, SLC14A1, CD99, RNF213, JAZF1, ZFHX4, NUP188, MOB3A, PTPRR, ATP6V1C1, TLCD5, GRM5, CDH20, MACF1, TBC1D16, CNST, KLF15, EFR3A, FZD7, TBC1D10A, FGFRL1, ANTXR2, SGPL1, PEX11B, FAM114A1, SLC12A4, ARMCX5, GABRA4, FAT1, KCNQ5, RNF135, NUDT11, EIF5A2, MEF2C, RBMS2, CALM1, REEP1, SNX33, PRKD2, OPCML, SLC4A8, STOM, GLCE, GSK3B, ARHGEF3, RBM11, AGBL4, STXBP5L, TRPM4, DPP10, FAM167A, XK, TGFBR3, NCOA7, LGALSL, CHST3, ACSBG1, EPHX1, LRRC7, ZNF423, BEND7, RFX4

Column: ALZ-18-1260-s001.xlsx-Table_S10-Table_S10_The_genes_significantly_correlated_positively_or_negatively_with_ABCA1
Caption: (EMCI), 494 individuals with late MCI (LMCI), and 298 individuals diagnosed with AD. Table **S1**  Supporting Information  Click here for additional data file
Genes (1526): PDLIM5, KIF3A, CPQ, PBX3, PRKCH, PCYT1A, PPP2R5B, ARL6, RSPO2, TAL1, NCOA7, LRRC1, ANKFY1, TRIM37, OPCML, DCTN1, FAR2, PPP1R7, SLC41A1, SRD5A1, FBLN7, CARHSP1, DGAT2, NPTN, SYT1, PON3, TGIF1, DACH2, DDR2, SDC4, CBLN2, CXCL16, GIMAP6, SOCS4, NXN, COPZ2, CCK, SIGLEC8, ARPP21, HHEX, CSRNP3, WWC3, GABRD, ERMAP, GALNT10, SAMD12, GNB5, MPC2, RET, TAFA1, SYNE3, STAT4, PPP2R1B, KBTBD6, TUBB4A, ITGA1, SLC12A7, APOO, MARK1, NAP1L2, GFRA2, FMNL2, MT1F, ITPRIPL2, TENM2, BEX4, ROBO2, JAZF1, FMN1, SORBS3, CDH13, ATP13A4, NUDCD3, C5AR1, ATXN7L3B, RREB1, ACKR3, CRYM, ITPRIP, ARPC1B, NPL, COPS6, GCC2, ADAM11, CHST11, MGAT1, PPP2R5D, ROCK1, TP53INP1, WSCD1, DCAF6, PHGDH, MCF2, SNAP25, CNTN4, PREP, SNCG, DIRAS1, NFATC1, DDX1, ATP8A2, PCDHGB6, ZBBX, TAB2, GEM, CYFIP2, CAT, GRAMD1C, SLC4A2, ATP6V1D, TOMM20, FOXN3, LTBP1, WASF2, SAMHD1, TLN2, NRN1, TWSG1, PRMT8, MCM4, DCTN2, EPHX1, OLIG2, TGIF2, PDHA1, ZNRF3, RCAN2, IKBKB, STAMBPL1, SEC14L2, GDAP1L1, C10orf105, CDK20, ADAM22, CCDC85A, GPSM2, ELMOD1, ATP1B1, YARS1, CALM1, CA10, MCC, SNTB1, NEFL, HYLS1, NRIP3, HNMT, TBXAS1, DAG1, PCSK2, PLCE1, CTXN3, TMBIM6, CDH18, BNIP2, AGBL4, TBC1D30, SP1, KIF13B, PPP1R9A, NOVA1, GALNT11, ATP6AP1, KRCC1, RTN1, SLC12A5, ACTR3B, C3orf70, RAB13, PSMD12, PRPF19, SEMA4F, EPS8, FIG4, MDH2, PRPF38B, KCNB1, TXNIP, NFKBIA, AQP4, CD200, AHCYL2, RIN2, LRRC4C, SH3GLB1, FAM111A, CASP10, SH2D4A, PRKD3, FRRS1L, SULT4A1, CDC14A, DNM1L, APCDD1, DPP6, MAP3K1, PLIN1, FGF13, CYBRD1, IL13RA1, PCDH19, ACTL6A, RBL2, SSX2IP, KCNC2, DTNA, UBE2V2, MYBPC1, DDX25, ITPKB, ZFHX4, ALDH7A1, CNST, DDIT4, SCN2B, HBP1, STAT5A, PHYHD1, BMP2K, NREP, TNFRSF21, PLEKHA1, KCNB2, KCNJ3, PPP3CB, CLEC2L, ARHGEF40, CHSY1, REEP5, ATF7, PTBP1, ERLIN2, EPHB4, MSX1, DHCR24, ATP10D, ZDHHC23, LIMS1, CMTM6, SRGAP1, ADIPOR2, JAKMIP1, PDE1B, GPR137B, MTSS2, STMN2, ARHGAP44, PRDX2, CKMT1A, RIT1, MYH10, TMEM132D, PTAFR, DRAM1, PARM1, CNKSR3, EML6, DMXL2, PTPRN, STX1A, SOS2, BEX5, MRO, EVI2B, FSTL5, SERPINB6, BRD7, FAM114A1, ANKRD34C, TMEM47, PHF21B, ZNF532, TNFAIP3, CCDC160, ATP5IF1, S1PR3, NDRG3, CMAS, CREB3L2, CBLN4, CRMP1, SPATA6, CALD1, HYCC2, FMNL3, CACHD1, NEBL, SOX13, LSM14A, SGTB, COTL1, APBB1, SOX9, MCL1, TLR4, GLS2, CDK4, GDAP1, NPAS3, VANGL2, FHL5, PITHD1, ATP6V0E1, UNC79, NAPA, ASXL2, RTN3, GMPR, NFKB1, SLC16A9, BASP1, RGS7, OTUB1, RASGRP1, TRAM1, TEX261, UNC13A, TUBA1B, DYNC1H1, SFMBT2, PLEKHG1, CDC42EP4, ATP2B3, STMN3, HK1, CHGB, MACF1, FLRT3, MAP2K4, SGK1, ELAVL2, CCDC121, ZFAND4, CPNE4, SLC4A10, RHOV, GAP43, MTMR10, TMX4, SZRD1, MSN, WLS, SCAMP2, SLC6A17, SLC32A1, GRIA4, C1orf115, RAB3A, MAD2L1, FOXRED1, IL6R, SALL1, ARHGDIG, GPRASP1, MT2A, CHST3, REEP3, PPEF1, SLC30A3, PEX11B, LZIC, ZMAT4, PBXIP1, PELI2, BEND6, MAVS, TRPS1, RNF114, BAZ1A, GRM7, LIMA1, CYP20A1, KCTD11, CD58, CEP350, P4HA1, EPM2AIP1, NUDT11, VIM, PGBD5, CDH11, ABHD15, TNFRSF1B, POGLUT3, IGSF3, PHLPP1, SOWAHC, PLSCR4, ANGPT2, YWHAH, NOTCH1, RNF187, BCL11A, LMBRD2, C11orf87, RFFL, SDR16C5, SLC2A13, HCLS1, PTPRR, L1CAM, SLC7A11, NAPB, SLC1A3, PIK3CB, PCLO, STS, PREX2, PNMA3, VAMP3, RASGRF1, USP5, MAPKAPK3, STRBP, WASL, ATL3, AMOT, INA, KDM3A, LRATD2, FAM167A, UBE2QL1, ARF5, ZNF385B, FYRD1, NEFM, RHBDD1, SLC44A5, ATP11C, HCN1, NFE2L2, SP100, EFNB3, PCDHGA10, KCNQ5, PDE1A, PTH2R, MSRB3, TPRG1L, ECE1, NUP93, LMO4, CRTAC1, GPRC5B, PLXDC2, SLC9A6, SPRYD3, VWC2, TMEM43, CYRIA, KALRN, CACNG3, CPNE9, SPARC, DTNB, ZBTB5, CPT1A, NELL2, PCBD2, ZNF395, PRKACB, CAPN2, WDR82, SOSTDC1, TCERG1, ZNF516, MKLN1, VAMP1, ID4, KCNS2, KLF3, TJP1, SPTSSB, GRTP1, B4GALT6, NDFIP2, GOLIM4, CCNA1, FGF12, ZC3HAV1, MEGF10, ABTB2, ZNF664, PAX6, LHFPL2, ZFP36L1, SLCO2B1, CDK2AP1, ELF1, ARHGAP31, PEG3, FARSB, CDK14, ADD2, SMURF2, ATP6V0D1, DCBLD1, RASSF8, MAP1B, RBM11, SPINT2, CNN2, USP11, SRPK2, MOAP1, UBE2N, CAMK1G, ZNF217, RFK, TMEM25, EHD3, LNP1, LRRC58, SFT2D2, FCHSD2, ARHGEF9, SULT1C4, LRP10, VSTM4, VMA22, BCL6, PIK3R5, DEPDC5, AMIGO1, DUSP3, MLKL, NEDD1, TOB1, MTX2, PODN, DCLK1, EFTUD2, CGNL1, UNC80, CERS6, ZCCHC24, EXTL3, TUSC2, HIP1, SERINC5, HSPA12A, IL20RA, NDRG2, ATP6V1B2, RGCC, SLC39A12, CNTFR, TMOD3, LETMD1, KCNIP4, CD302, RFX4, AP2S1, GPR158, FAM107A, KIF5B, FBXL2, ERG, LINGO2, PORCN, PRKCB, ALDH6A1, TSPYL5, RBM17, SLC15A3, DOCK5, MTA2, CSF1, STARD8, GNA12, AASS, FBXO16, DDX24, NRSN2, LIX1, ZBTB20, ATOH8, TUBA4A, USP40, FZD1, FCGRT, FBLN1, PCP4L1, CXCL1, MYT1L, A2ML1, LONRF3, DGKE, CHN1, SCG5, GARRE1, TET2, CMTM3, MXI1, ASAH2B, SH3GL2, NUAK1, PCSK5, ZBED6, NUP160, MPZL1, PPFIA1, ARHGEF3, SGPL1, GRAMD2B, PRKAR1B, STK33, PPP1R3D, VSTM5, RNF135, DUSP26, TMEM130, PPFIBP2, ANKRD42, TSPAN4, INPP5F, AMPH, HTR2A, CAMKK2, IPCEF1, ARHGEF26, GINM1, TUBG1, XKR8, CDC14B, PARD3B, SNX18, TRHDE, SMARCC1, SDHA, FAM131B, RASSF4, TUBB2A, TUBB4B, STAG2, ITGB5, GABARAPL1, SPRYD7, DIPK2B, MICU3, PARP4, PLTP, SRRM4, NEGR1, SMOC1, IL17RD, MAPRE3, REST, GABRA4, PKN2, MAP3K9, SAE1, ANO6, ATP6V1E1, RIT2, TNS1, HEPH, TLN1, PRPF38A, MYCBP2, ST6GALNAC5, USP3, MDH1, MTMR9, THRB, HDAC1, ZFHX3, PCF11, TPD52, SLC17A7, CDK5R1, KANK1, TESPA1, SLC2A10, BEX1, C3orf80, SIDT1, TSPYL4, GNG3, KAT6A, FAM131A, ATP1A1, MERTK, FXYD6, DBX2, GPR22, DZANK1, BMPR1B, SBF2, RALYL, REEP1, DTX3L, B4GALT1, CALCOCO2, DNAJC18, KCNAB1, AP4B1, SPATS2, STXBP5L, PHF19, MPST, UNC5D, TBL1X, COMT, XK, PKM, MTMR3, EZR, SYT13, PARD3, TSPYL1, SREBF2, GIMAP7, SASH1, EXTL2, BAG3, GNA13, MYO10, RNF175, RYR2, CIDEA, PLCB1, PREX1, GDPD1, ZFP36L2, C1orf198, PCDH7, FAM120C, AGT, CTNS, TUBG2, ZNF480, WASF1, TMEM123, ZNF765, WIPF3, NTNG1, CACNB4, NR2E1, CYP2J2, LILRA2, CLSTN3, IFI16, CARD8, TCF12, SLC43A3, TMEM170A, ATL1, BOC, GOT2, PRPS2, STOX2, MYG1, NDFIP1, EPHA4, AP2M1, PITPNC1, TTBK2, YAP1, TRAF3IP2, FNDC3B, EPB41L3, PRKX, MCMBP, NETO1, SVOP, FKBP1B, NAGLU, CRYBG3, CEP15, PRDX6, KLHDC3, KCTD16, ERGIC1, FGF9, CDH9, PODXL2, PRKAA2, TRAPPC6B, ATP5F1B, PPM1J, ME3, CALY, MYLK, PALLD, YWHAB, PABPC1L2A, PCSK1, SLC25A20, ARPC1A, NACC2, ZNF462, GABRA3, NAP1L3, EGLN3, PHKA1, ANKRD40, ARHGAP42, PPIA, PIEZO1, YES1, PGPEP1, PITPNB, TMEM169, ENAH, SLC39A11, ACAA2, SOX2, GJA1, SYN1, ARHGEF6, OLFM1, ATP5F1A, CTDSP2, TMEM218, FAXC, DLL1, RNMT, PDLIM3, KCNF1, GIMAP5, ZFAND3, DNM1, ATP6V1A, PAK2, YWHAG, STON2, RBMS2, PAWR, UBLCP1, NAP1L5, CD99, HERC5, CAPG, CSF3R, MB21D2, CHRM1, CDH12, DOC2A, PMP22, RHOBTB3, ATP5MC3, PLD3, EPHX4, GPHN, RBFOX2, CPM, NOMO1, C5orf22, ARF3, KLC2, NTN1, OLA1, PRICKLE1, ADCY1, ANXA6, PCYOX1L, LRTOMT, UCHL1, RBFOX1, WDR54, CASQ1, SNX33, ATP6V0A1, CDK5, RAB6B, ZC3H12C, NDRG4, HADHB, CNIH3, GPR176, APOD, PTPRO, MDFIC, AGTRAP, PGAP4, DYNC1I1, CAMK4, CABP1, PTPRZ1, CKMT1B, ELOVL4, KTN1, UTRN, RIMS3, PAPLN, HIF3A, SMTN, MKX, POFUT1, HAPLN1, PNMA2, IL6ST, NFIA, GTF2IRD2B, LRP4, STOML1, SLC8A1, CREG2, MECOM, MITF, PTPN21, PLEKHB1, SCN2A, RAB9B, PLCL2, FLI1, DZIP3, UQCRC1, PPP3R1, OGDHL, DNALI1, BEX2, NRXN3, STK10, CNTNAP1, CEP41, SCN1A, PRKCE, OPHN1, GABRG2, CSMD1, WNT10B, STOX1, MOB3C, CNKSR2, TCEAL6, PAK1, NELL1, DSE, ADAM23, NECAP1, LMTK2, PDP1, TUSC3, GPD1L, OPN3, LRRTM3, FKBP5, SWAP70, COPS7A, NECAB1, ZNF229, KHDRBS2, HEY2, ACSM5, PCDHGC5, GGT7, AP3B2, GABBR2, CALM3, KAT2B, PYGO1, NTRK2, LRRC20, FYCO1, RXRA, MID1, FBXW7, RGS4, FAT1, HEATR5A, EMX2, GRM5, MPPED1, GSN, USP6NL, TTC9C, GPR75, INSM2, KIFAP3, SLC7A2, TSPAN13, RHEBL1, MCHR1, USP43, GREM2, PCP4, CDH20, RASL11B, PLIN2, FAM47E, EGFR, SCAMP5, BCL2, EID2, TJP2, CLSTN1, TPBG, ACSS3, ATRNL1, CAMKV, REPS2, TRIOBP, CCDC110, HADHA, IL17RB, RXFP1, MACROD2, MOB3A, SLC41A3, HEPACAM, ADD3, LSM11, TRIM36, PLK2, FGD4, GPR155, TTC9, ABCA5, SMAD9, RGS3, DOCK7, RND1, SHROOM4, PLEKHO2, LAMC1, POLR3A, HFE, LRIG3, RAB31, NEO1, RNF157, CHRAC1, ID3, LDLRAD3, AHNAK, TNFRSF10D, STPG1, SPON1, HPRT1, ZNF540, WWOX, RUSF1, ZHX2, CPNE3, GPI, RNF213, GIMAP8, SLC40A1, MTUS1, DOCK1, SEH1L, ARAP2, GABRG1, CHCHD6, BABAM1, CERS1, EYA2, DLGAP1, CNRIP1, MAP7D2, PRSS16, TTC23, AK5, KMT2C, NECAP2, IMPA2, ACTR1B, SYN2, PTPN13, SLC4A8, SNCB, ZSWIM6, WWC1, RELL2, KCNN3, ATP2B2, LMO7, TOR4A, PCMT1, ACACB, MICU1, SLITRK4, CBFB, LRRTM4, ITFG1, SYTL4, TGFB1, DENND2A, AP3B1, OLFM3, UNG, SYNGR1, CDH8, LRIG1, PHAF1, VSNL1, LOXL3, BCAR3, SFXN3, LRFN5, DSN1, SYBU, VAMP2, TRIP6, NHSL1, CHPT1, COL26A1, MCM9, VWC2L, ZNF275, IRAK4, RAI14, MFNG, TGFBR3, RUNDC3B, TAFA2, PTPN5, GUCY1B1, ZIC2, CAP2, LPP, PAFAH2, NEDD4L, KIAA1549L, ASNS, CIITA, MANEAL, FAM3C, CHRM3, SDC2, ENTPD3, AFF1, TNS3, CHDH, TPD52L1, ZHX3, GSS, USP54, KHNYN, MYO5A, FBXL7, LBR, DIRAS2, WDR7, NWD1, FBLL1, NGEF, EEIG2, H6PD, ACOT7, ELAVL4, BMERB1, LRRC73, NEXMIF, GRIA3, MAGEF1, CRTC3, SMYD2, ZNF365, RDX, SLC14A1, ENO2, GPT2, CISD1, KCTD8, SERPINI1, FCRLB, ARL4C, MRPL2, RFTN2, GPR61, CD99L2, PCDHGB7, GPC4, SYNGR3, STMN1, ARMCX5, ARHGAP30, DGKI, LIX1L, UBE2E2, ARL6IP6, LDB2, CDKN2B, RBM38, SYP, EFCAB14, GLMN, SLC26A4, RGL2, ABCG4, SMAP2, GSTA4, DPP10, NCALD, BCL6B, SEZ6L2, MYOM1, DDAH2, KIF21A, CLVS1, SV2B, PNKD, NRSN1, NDUFA8, MAML2, SH3PXD2B, ABLIM1, EMP2, GABRB2, SMAD5, TGFBR2, PERP, VEZF1, ZFYVE27, TEAD1, KIF13A, CLEC1A, PSD4, FOXO1, TTLL9, MCHR2, PDK4, ITPRID2, EPHA5, DHTKD1, DLG3, CA2, PLIN5, TP53BP2, PHF2, ANKRD46, PON2, HVCN1, OSBPL10, ST8SIA3, IGFBP5, SLIT2, SCN3B, NDUFAF5, MAP2, RNFT2, COPG1, ABHD4, FERMT2, MT1E, RASGRF2, SPPL2A, GLT1D1, ITGA10, SNAP91, FRMPD4, SMO, CCDC28A, SPATA13, NOL4, PGM2L1, NEK7, TBC1D9, GNAS, RHBDD2, APOL3, PIN1, TMT1A, ATP1A3, STEAP2, GDA, TRAF4, RHOJ, RANBP3L, CFLAR, GPRC5C, LRP11, ARHGAP5, PSAT1, BAMBI, KCNV1, NKD1, INPP4A, SMOX, ZYG11B, LRRC8B, VSTM2A, NOTCH2, IGSF8, ERBB2, DLC1, G3BP1, ZNF280B, MAPK9, MAP1LC3A, PRKAR2B, MAL2, LAMB2, SYT4, SNCA, ZNF621, TUBB, MORN4, EVC, PPP2R1A, S1PR1, PRSS3, FGR, MAPRE1, ZNF25, SYK, PPP3CA, DOCK2, VPS33B, ANO3, PLOD2, GLRB, KLF15, RAPGEF3, HSPBP1, PTTG1IP, SMIM43, LASP1NB, DENND4C, CTDSP1, MAT2A, ARK2C, PARP10, CCKBR, DCAF4, HOOK1, TMEM185B, VCAN, PRXL2C, DDR1, SLC25A14, USP53, FGFR2, TANC1, NRG1, MEF2C, C1orf216, MAPKAPK2, RNF169, PAQR8, GALNT17, ANXA5, LEPROT, UBE2T, PTPN3, TOB2, RAMP1, SNX10, AP1S1, SERTM1, HMOX2, NBPF10, OTUD7B, ITGA5, DROSHA, GRIN2A, TSPAN6, IGF1, DOK6, BMP7, STXBP1, GDI1, GRIK2, SEC61A2, ATP2B1, AXL, LIFR, TOR1AIP1, NMNAT2, PPARA, TTC38, GAD2, GLS, SLC44A2, TBR1, GABRA1, NSF, SLC17A6, INHBB, SH3BP4, SPTAN1, RPH3A, ITGB1, ELK3, SV2A, DSTYK, CDH10, LYPD5, BLCAP, TRIM8, PLEKHA7, TRO, ARHGEF10, QKI, GLRA3, PPFIA2, IQGAP1, ARAF, C2orf68, LCMT1, PARP2, ADI1, FAM81A, CNTNAP2, ACTR1A, STAU2, KRT222, KCTD2, SOWAHB, SNAP23, YPEL4, VSIG10, AGK, F11R, SLC3A2, ANTXR2, ASH2L, HABP4, WWTR1, HTR5A, PFN2, PRELP, CSRP1, SEC61A1, BTBD8, NEK10, TSPAN5, RDH10, CYP4X1, TGFB2, NBEA, ENC1, ANTXR1, MAPK4, FOXN2, FAM241B, GAS7, GLI3, GPM6B, H2BC21, SS18, C2orf80, MLLT11, SNX1, STK32A, GATM, EIF5A2, NEUROD6, FABP3, BMPR1A, SCN1B, ABL1, NCEH1, NIPSNAP1, FYN, SOX21, SLC25A18, FGFR1, TMEM59L, ATP5MC1, TMEM178A, MEAF6, PRC1, YBX1, MRAS, CACNA2D1, PI4KA, GPRASP2, PTPRT, THY1, RAB37, RAB3C, TOLLIP, RHOC, PPME1, DISC1, STOM, FAM217B, RABGAP1L, NALF1, SLC22A17, TBC1D2B, GAD1, TIMP3, DHRS3, AP3M2, BZW2, ABCD1, SORCS3, HSDL2, IRF2, TOMM34, STYK1, IQCK, MSI2, KIAA1958, LATS2, RNF128, BAG4, HECW1, MTM1, CIAPIN1, LIMD1, PREPL, SCN4B, RAB27B, CDCA7L, SNTA1, SH2D5, IDH3G, CGREF1, GNG12, ITGB8, CERS2, TRIM4, IRAK3, ACTN2, JPH1, TAGLN3, NRXN1, PLCXD3, SSPN, TLCD5, PHYHIP, YWHAZ, MFSD6, EIF4EBP2, KLHDC9, CDKN2D, ATP6V1G2, GABRB3, NIBAN2, FZD7
